Paper: PMC11770128
Source: Rummagene, which extracts columns of genes from supplementary tables. Genes are given as human symbols even where the study used another organism, and not in the table's order.

Column: 41598_2025_Article_87476.nxml-Table_1-Criterion; 41598_2025_Article_87476.nxml-Table_2-Criterion; 41598_2025_Article_87476.nxml-Table_7-Criterion
Genes (8): C12orf57, C2, C3, C4A, C5, C6, C7, C9
